Gene lists read by software from the paper's tables and supplementary files (Rummagene). Names were converted to human gene symbols, whatever the organism studied; row order is not kept.

Genes (21): AXL CAV1 CDH3 DUSP4 FN1 GJA1 GLS IRS1 JAG1 KDR LDHA MMP14 NDRG1 NRG1 PDGFRB PRKCA PTGS2 PXN RPS6 YAP1 YWHAZ
Column: jciinsight-6-151982-s253.xlsx-Biomarker_Group_1-Gene_Name
Caption: Supplemental table 3

Genes (35): ARID1A ATM BCL2L11 BRD4 CASP7 CCNB1 CD4 CDC25C CDH1 CDK1 CLDN7 COX4I1 CTNNB1 FOXM1 H3-4 H3C1 HSPA1A IGFBP2 KAT2A MSH6 PARP1 PDCD4 PLK1 RAB25 RAD50 RBM15 SLC1A5 SOX2 STING1 TFAM TFRC TP53BP1 WEE1 XRCC1 ZAP70
Column: jciinsight-6-151982-s253.xlsx-Biomarker_Group_2-Gene_Name
Caption: Supplemental table 3

Paper: PMC8564908
